Paper: PMC11503254
Gene lists read by software from the paper's tables and supplementary files (Rummagene). Names were converted to human gene symbols, whatever the organism studied; row order is not kept.

Column: CPR-57-e13656-s008.docx-0-Primary_antibodies
Genes (12): SFRP2, WNT5A, KRT15, CD34, WNT3A, KRT10, KRT14, WNT6, SOX9, LEF1, GAPDH, PCNA
